Paper: PMC12533216 (part 3 of 5)
Source: Rummagene, which extracts columns of genes from supplementary tables. Genes are given as human symbols even where the study used another organism, and not in the table's order.

Column: 41598_2025_21595_MOESM9_ESM.xlsx-delta-Column1_1
Genes (2040): SEC23IP, PHTF2, TOX, PTH2R, ZNF26, PCNX1, DCAF8, THADA, IFNGR1, TMEM65, SEC23A, UGGT1, PAPPA2, XPR1, SH3BP5, FOCAD, ATR, IQCK, SEH1L, XKR6, PATJ, ZNF445, MYCBP2, EWSR1, ATF2, PPL, ATOSA, SAP130, RYK, GTF2IRD1, ATL2, AGBL3, NCOA5, VEZT, CNKSR3, ATPAF2, ANAPC10, WDR19, ARID4A, ZBTB43, UBR3, OGT, DRC4, QRICH1, PCDH17, DHX57, NDEL1, IDE, ORC3, ATAD2B, PHF12, PTCD3, NUDCD3, UBR1, DGKB, FBRSL1, ACVR2A, STX18, TENM2, RPS6KA3, IDH1, MAP3K7, MEF2D, MARK4, ELAPOR2, SUGP2, SLC30A7, TBC1D32, LRFN5, N4BP2L1, CLASP2, NPHP1, ESRP1, CDK8, EPS15, RAB12, MAPK10, PLCB4, LRRTM4, RAPGEF6, MAN2C1, GSTCD, RNF13, SNX9, ATXN2L, NEMF, ZNG1A, LSS, RABGAP1L, BBS5, SGPP2, NUP58, SUPT6H, FAM171B, DNAAF9, ANKH, CIAO1, GPALPP1, NPC1, PCGF5, SYNJ2, IFT54, RAB11FIP3, RC3H1, MAPK14, NEK10, FBXL13, SEC24B, PELI2, ATP10D, TTC32, SLC25A13, APH1B, CTNND2, CRLS1, CRTC3, SSBP3, ASH1L, TIAM2, CWF19L1, ZER1, ZNF638, RPTOR, AKAP7, LIPA, NME7, MTMR7, ATM, GOSR2, MGRN1, SEZ6L, KATNIP, LRRC8D, PIK3R4, COG3, SLC20A2, SHOC2, USP14, ANKS1A, PDCD6IP, MIDEAS, GALNT7, RBM26, TNRC6C, SHPRH, ZNF346, INSIG2, SCN8A, ST8SIA4, TSTD2, CDON, DRC3, INTU, SLC38A2, DCUN1D4, UBA3, LRRFIP2, KIAA1217, PHIP, TRAPPC8, DPP10, CPSF7, LRRC8B, ELMOD3, CEP70, VWA8, MCTP2, MYT1L, RNF217, GLB1, MAP2K5, SUPT20H, SMURF2, EPB41L2, TSHZ2, BRWD3, TMX3, DNAL1, HNRNPLL, CASTOR2, RBBP6, SNX29, USP40, SCAPER, ZC3H6, DLG1, QKI, SKIC8, RREB1, ALKBH1, CDHR3, ME1, FZD6, SLC15A4, UBA6, SLMAP, PNPLA8, TNIP1, KLHL5, POLR3E, ECPAS, PHC2, MARCHF7, GRB10, MCM3AP, MIA2, CACNA1C, ADGRV1, EHBP1, DOCK1, ALPK3, SYNGAP1, PHACTR1, TMEM161B, ZNF800, KDM3B, HPS4, NEK7, FADS1, CACHD1, RAB3GAP1, ZNF516, INVS, TACC1, ATP11B, CENATAC, PHF21B, CARS1, SLC25A36, DYNC1I1, AK9, FBXO31, TJP2, NALCN, FLYWCH1, CHIC1, NAA16, PPP1R9A, RPRD1B, CLCN6, IFT74, LDLRAD4, QTRT2, LRRFIP1, CAMK2D, WDR70, WTAP, RPS6KB1, CATSPER2, SCAF8, PDE8B, LIMD1, RNF114, ZBTB44, PHLDB2, AOPEP, SCMH1, ZNF586, TTC8, ANKRD13C, PRKCE, ANKRD28, SREK1, CPLANE1, NBPF12, SLC4A7, SMG6, EML6, CTPS2, LARP4B, SLCO5A1, PPP2R5A, SECISBP2, KIAA0319L, PKN2, ARMC8, TTF2, ZNF100, TAF1, ARIH2, CTTNBP2, ZNF248, CREBBP, ZNF483, PTPN4, TNKS2, ZNG1E, ENOSF1, CCDC40, SH3BGRL2, STT3B, ZNF431, ZNRF1, TOP2B, SFSWAP, R3HCC1L, ARID1B, POC5, DENND4A, ZNF814, BANP, ZNF43, FGF14, ARIH1, TSEN2, NDUFAF5, TRAPPC13, ARHGEF10L, FCHSD2, PTPRJ, SSH2, ARMC2, TULP4, PTPRD, STK24, NF1, MBD1, RAPGEF2, IQCH, NPEPPS, TULP3, PHLPP2, NEK9, ABAT, ATXN7, CRY2, BTBD9, MTUS2, MTOR, OTULIN, MICU3, ARID4B, CNTRL, N4BP2L2, KCTD8, EP400, SPG7, XRN1, HDAC9, PDE12, KMT2A, MTA3, GULP1, EPB41L3, ADAM17, SRPK1, ABHD2, CFAP43, DHX15, SGPP1, RNF38, ALMS1, PEX7, WDPCP, SLC11A2, IL6R, FYRD1, DNAJC6, ADPGK, MKLN1, OSGEP, BCHE, NUBPL, COA1, SETBP1, PCBD2, IPO9, ZZEF1, MYO3A, NFX1, PRUNE2, ZNF253, GAS2, SHTN1, PLCL2, RFX2, LUC7L, VPS37C, FAM149A, MVP, PDLIM5, NRCAM, TMEM87B, CYLD, USP20, ATF6, TBC1D23, NAA35, VWDE, BCAS3, RUFY2, MLLT6, SPAG7, ZNF197, HOMER1, NAT10, MTMR1, SYT1, EXOC1, CEP128, PICALM, NRXN1, FASTKD2, KIF16B, SPAG1, SLC9A8, SPPL2B, SLC35B3, FBXW8, SCFD1, KPNA1, CSPP1, UBXN4, ECHDC2, BCLAF1, UBXN2B, TSPAN7, MTFMT, DRC8, KIN, CFAP44, GIPR, MTERF1, YIPF4, UCK2, RNGTT, TRPM3, LSAMP, BBS4, EIF4ENIF1, KANSL3, FAN1, KANSL1L, LPGAT1, DNAJC11, TGFBRAP1, GPSM2, KLHL20, DPP8, VPS37B, MALT1, ZNF708, RALGPS2, SLC22A15, ATP8A1, POGZ, SEC22A, ENO4, POU2F1, TBL1XR1, SH3TC1, TDRP, CNOT4, S100PBP, PDE4D, ZNFX1, TVP23C, MED15, B4GALT5, IP6K1, NCKAP1, FKBP5, ELF1, ADARB2, PRORP, FBXL17, ZNF529, ANO5, RBM12B, IQCB1, CAPZA1, MTHFD1L, WNK2, WDR26, TBC1D12, MED23, RIMS2, DYRK1A, LRRC49, ZBTB21, ZUP1, ZNF141, TTLL7, HELZ, PPP2R2D, NCALD, WDR20, TMEM39A, OSBPL9, DIP2C, G2E3, TNKS, DCDC2, SS18, DGKD, SASH1, WWP1, NMNAT3, SCML1, FBXL5, MARCHF3, CUL5, AGO3, MYEF2, PKP4, AAGAB, NCBP1, KMT2C, PIK3C3, PRRC2B, SFXN5, PIKFYVE, GBE1, MAP2, UBE3C, TEX10, NT5C2, UBE3A, ROR2, CADM1, SORL1, TBC1D22A, PIAS1, EFL1, ARGLU1, ETV6, BSDC1, PELI1, SLC39A10, HDAC8, GRIP1, KCNH7, DBT, PCYT1A, GIT2, BMP5, IGF1R, DMGDH, CDRT4, TRIM33, ANKS1B, TRAK1, POT1, SPG11, PCNX4, CARMIL1, AMPH, METTL6, PDXDC1, SENP6, LARGE1, NPIPB5, SIPA1L1, EML5, ANKFY1, LPIN1, RALGPS1, ATE1, ZNF81, ZNF302, LMBRD1, SMCHD1, AGO2, CPSF6, TMEM33, DDX31, TUT4, GRIA4, NECTIN3, ZNF791, RFX7, PRICKLE2, TSEN15, TMEM43, FNTB, PALS1, IQCE, NKTR, HYCC2, ZNF254, VPS35L, PPP1R12B, TOGARAM1, IREB2, HAP1, RAB21, AGPAT3, RSPH1, HTT, FARP1, SRRM3, MAML1, GTF2IRD2, WDR25, LARS2, ANKAR, AGFG1, CCDC32, HECTD4, RECK, HID1, SPATA17, BRAF, DTNA, DTWD1, TET2, RALYL, TMEM131L, CSNK1A1, TRPC1, GOT1, SLC22A5, ABCB1, PACRGL, RRAS2, POLR3A, SP3, STXBP5, USP33, CEP112, NCOR1, VPS54, DIAPH2, TRMT11, PTPN1, PPIP5K2, ZBTB20, VOPP1, PACRG, TTN, THUMPD2, USP42, APPL2, DRC9, RNF146, EPM2A, SMC6, DLG5, L3MBTL1, MAPK9, TCF25, TTLL5, POLG2, ARFGEF1, XPNPEP3, IFT88, NKX2-2, FOXP2, TMEM184B, SGCE, CBLB, DCAF6, NAV3, MAN2A1, MTM1, ANAPC1, LEMD3, ARHGEF38, CNTNAP5, PDE8A, SFI1, ZNF91, ZSWIM5, RCAN2, FTO, POLI, AKNAD1, HLCS, GTF2I, ERCC5, RASGRF2, POC1B, DPP9, MNAT1, PHTF1, CCDC18, PLPP1, TRIP12, TJP1, SYNJ1, BMPR1A, POLR1C, AGPAT4, LAMC1, LMBR1, AUH, SSBP2, KCNMB2, ADGRL1, LRRC9, SUCLA2, LIG3, FOXN2, WDR44, FARP2, GRIA2, TMEM178B, TRRAP, CDC27, PKD2, ZNF451, NFATC2, PHACTR2, GNA12, FAM184A, MED14, ZFYVE26, MAGI1, UBE2W, VPS13B, TTC12, PIK3C2A, HECTD2, MECP2, DNAI1, PIAS2, CCDC50, KHDRBS3, ITGAV, NSUN3, CACNB2, SMG1, POMT1, WBP1L, CC2D2A, MACO1, GPC6, TASP1, PTPRM, C9orf72, JHY, IKZF5, TRIO, ACYP2, TTC19, ST8SIA3, CTBP2, STRN3, FANCL, DNMT3A, ZC3H7B, TENT4A, UNC79, TNPO1, SLC7A1, FBXW2, KLHL28, RANBP2, NAA30, ANKRD44, RYBP, CFLAR, MYO6, SSH1, TNRC6B, UEVLD, PEX14, RNF149, SH3D19, C1RL, FAM219A, ZNF10, TACC2, ATG10, POFUT2, ZFAND4, SEMA4D, PEX1, CRY1, CARF, SLC36A4, IFT122, ZNF432, HIVEP3, RERE, ZSWIM6, TDRD3, WDR17, ZSCAN18, MAP2K4, TBC1D8, PPHLN1, PTBP2, GPATCH8, PIGH, CDC42BPA, KLHL29, PARP8, SHROOM3, MCCC1, PIGG, USH1C, NPAS3, OSBPL2, SAMD5, RBM33, RB1CC1, PLAGL1, JMJD1C, MARK3, TCF20, ACTR3B, TNS3, CADM2, PLEKHA1, RUNX1T1, ASCC2, CPT1A, ZBTB40, HERC3, ZNF33A, NR2C2, RAPGEF1, PPP4R1, EXOC6B, HMGCLL1, RASSF8, GCLM, CARS2, PIK3CB, MBTD1, SLC49A4, ANO6, CHD7, SUSD1, FBXO25, SLC44A5, DNAJC16, REV1, RNF216, SLC3A1, PER2, GIGYF2, TADA2A, DNAJB14, RSBN1L, RALGAPA2, HGSNAT, TBC1D9, THOC1, DNAJA4, PRPF39, SUN1, TRAPPC11, SCAP, KLF7, TMEM260, EVL, ZNF462, HMG20A, CCSER2, BCAR3, RNF150, USP47, CDK14, C2CD5, MLH3, FAM168B, TCERG1, NFXL1, RABL3, PUDP, LNX2, CEP95, UGGT2, YARS1, ABLIM1, OSBPL6, MYH10, UNC80, MAP3K2, CDK10, LONP2, VTI1A, SLC25A12, FAF1, STX12, LRBA, RNPC3, AMPD3, FUT8, XPO6, MAPKBP1, KIF27, DNAH6, B3GALNT2, TMEM220, SGMS1, ZDHHC17, EPHA6, DBNL, CFAP70, ANKRD17, SMURF1, AHI1, RCOR3, CEPT1, LCORL, BTAF1, NUP133, XPO7, PPM1L, SRSF11, RICTOR, SCAF4, GRAMD2B, USP45, TOR1AIP1, SLC37A1, TBCD, GBF1, GDAP1, WDFY2, JARID2, TLE4, CMTR1, NEGR1, SAMD3, ZNF7, PRKD3, CDS2, USP6NL, RMND5B, CMTM4, USP3, SEL1L3, APTX, VRK2, PHKB, NDUFA10, PDE7B, ZBTB25, FAAH2, TRIM2, MBTPS2, RUFY3, FUBP1, ARL13B, DERA, LRRC1, ETS1, HERC1, HNRNPL, NAALADL2, KLHL2, NUP107, LMTK2, TUBGCP3, SLC8A1, GLCCI1, CHD1, JAZF1, LCLAT1, YTHDC2, GAREM1, LRIG2, PTER, SRSF2, MED13, MAX, SBF2, CYFIP1, PPP6R3, JAM3, POLA1, DCDC1, BCLAF3, WARS2, MYSM1, SPAG9, CFAP69, WDTC1, PARG, RGS7, INPP5B, PEX26, MSI2, LEKR1, USP10, ACACB, BIRC6, RNF138, RIC3, LMO7, DLG2, PLXNB2, APBB2, GPATCH2, ZEB1, PIP5K1A, MOGS, PSD3, NELFA, CEP170, ABLIM2, NEBL, KSR2, ANKHD1, ZNF587B, BSN, AFF1, ZNF654, EFHC1, CFAP91, PCF11, PLCG2, CACNA1D, NVL, NOVA1, GHR, MTMR3, BTD, SART3, RAD9A, NAA25, KIFAP3, PHF20L1, CYFIP2, SPEF2, GNPAT, SRGAP1, ASB3, ARMH3, CFAP221, RBSN, UBQLN1, FBRS, KDM5A, FYN, RANBP10, ARHGAP32, SP4, CDK7, SIK3, ABCC5, PTPRN2, ZNF394, ARMH4, UCHL5, MBTPS1, PRKD1, NAF1, SESTD1, ZNF138, ARHGEF12, ANKLE2, UBXN7, ARL17A, NLGN4Y, SRSF4, UBE4B, HSPA12A, KIAA0753, FOXJ3, STIM1, SNX13, NRG1, FNBP4, GAB1, CCNK, ODR4, MIER1, AUTS2, CCDC66, TYW1, PCID2, SENP5, BRWD1, ZNF140, RLF, DACH1, ROBO1, MYO19, GPHN, MCF2L, NAV2, CTNND1, MANBA, TNNI3K, TTC7B, FLVCR1, PCED1B, STX17, RAF1, SYT14, PUM2, UBAC2, ZNF821, ATP6V0A2, NSUN7, BBS2, TRPM7, ERCC6L2, SMC5, ZNF19, BICD1, DGKE, PLEKHG3, ADCY9, PARN, DENND4C, TPST1, CLIP4, KRABD5, FBXO3, CADPS, NIPAL3, DCUN1D2, UBP1, CRIM1, DPYSL3, OGA, ZNF37A, TTC28, KDM5D, UBR5, PPP2R2A, ORC5, PAN3, ATP11A, ITPR1, RNF145, IL10RB, DAPK1, ZNF148, ATXN1, SLC25A46, MIPEP, PGCKA1, ASXL1, RELCH, ZNF44, BTBD10, RTN1, NUP210, TMEM165, CEP295, ZNF274, CCNL1, ELP3, TCF7L2, NME5, FHIP2A, ANKRD36C, IFT43, ZNF410, PAWR, EMSY, CCNL2, DNHD1, REV3L, GAK, NUP205, RC3H2, RALGAPA1, BTRC, KDM6A, WWP2, POLK, MICU2, PHF2, CCDC30, CHIC2, INO80D, TSLIG3C, IFNAR2, CHFR, BRD9, UBE2E1, CPNE8, BLTP3A, QTMAN, ZC3H14, LRP6, PDK3, WDFY3, ZNF3, PCCA, BAZ2B, LMBRD2, PPWD1, CRACDL, GK, AKAP10, XPOT, C1GALT1, TUT7, ARK2N, SPPL2A, MTHFD1, KDM4C, BRF1, RMND1, ARHGEF7, SUSD4, RAB11FIP2, SDK1, ZNRF3, ZFAND6, USP38, ZNF827, CDKL5, UBE2E2, PSMD5, ARHGAP44, CUL3, KCNJ6, FOXO1, DNAJC9, SLC60A2, EIF2AK3, HLF, NSUN2, BICDL1, ASCC3, CSNK1G2, ZXDC, FBXL4, TMEM168, PCMTD1, PPIL2, MAN1A1, RASAL2, CDC14A, SLC9C1, NR2C1, AFDN, TXNDC16, PCNX2, MAST4, KIFC3, WDR11, ZNF407, LRRIQ1, FNDC3A, MAMLD1, SUCLG2, RAB18, NPHP4, CNOT9, PAN2, INPP4A, PHF11, LMF1, CHD6, LENG8, CNOT1, NRIP1, ARL15, SLC25A27, HNRNPH1, TMEM67, MMS19, ABI1, LRRC41, SYBU, ZNF506, ZNF326, AKAP6, TUBGCP5, CD99L2, ZNF700, GLS, TMEM41B, PARD3B, DYM, BBS1, METTL15, ZNF721, TBC1D19, RABGEF1, EIF4G3, UQCC1, AGAP1, LUC7L2, CBR4, GNAQ, KIF1B, RAI1, RAB27A, NEK1, ZNF782, ZNF544, IFT81, DZIP3, ABHD18, USP16, ODF2L, CCNT2, COG7, ATG14, PSMD1, IL17RA, TRAF3, ARNT2, PAK3, COP1, LANCL1, XRCC4, RPAP2, HMBOX1, RIC1, SLC38A9, GGT7, FRK, CASR, EFCAB6, AGO4, TANGO2, DENND2B, GLP1R, CDK17, REEP3, RIPK1, RAPGEF4, YTHDF3, ARNT, FPGT, DIXDC1, ANGEL2, SLC35A3, MEIS1, ACTR3C, CEP164, VPS26C, ZCCHC8, ACAD11, JAKMIP2, AVL9, LONRF1, CNGA3, CNOT6L, GSE1, OTUD4, SOS2, CNOT10, SLC71A2, TXNDC11, DOT1L, MTF2, MED12L, PTK2, ERLIN1, DAAM1, DENND2A, CCDC91, UBE3D, DGCR2, KATNAL1, FER, PKD1, LRCH3, ZMIZ1, CTIF, SORBS2, ATP13A3, NR1D2, SNRNP70, GPM6A, UBE2E3, PSME3IP1, EP300, GOLGA8B, RETREG1, DNAH5, MIB1, DNAH7, SPATA13, TRAPPC6B, ZNG1B, PPFIA1, ALG13, MCPH1, TMEM232, SPOCK1, ETFDH, KSR1, SEC24D, AKAP8L, SLC4A4, DCAF5, RNF185, NALF1, SLC20A1, PHF3, ARFGEF2, PRDM2, KMT2D, SIMC1, TRPS1, BRD1, SHQ1, ULK4, NAXD, KDM7A, PHYHIPL, PBX1, PLEKHM1, TTC13, BBS9, RGL1, NTNG1, ZNF736, EPN2, RAP1GAP, CHD2, PHF21A, ASAP1, CAMK2B, KCNK1, EXOG, GTPBP2, DHX38, LYRM4, FAM169A, AQR, DLST, PHC3, FRY, ESYT2, GPATCH2L, AGPAT5, DDHD1, CREBZF, NFAT5, TBC1D30, FKBP15, RBM25, ZNF655, HERC2, SLC4A8, WARS1, LMLN, PIK3CA, TCF4, FMN2, PDE5A, PRIMPOL, ZMYM2, RCL1, SMARCAD1, WDFY1, TBL1X, ZNF280D, FBXO38, CNOT11, OGFOD1, ANKUB1, R3HDM1, SETD7, ZNF507, MAU2, KIZ, SLC23A2, DENND5B, SDCCAG8, ZNF709, RALGAPB, APBA1, IBTK, KCNMA1, CCT6B, SZT2, TMEM132D, HYDIN, NUP88, NUP153, STK39, YME1L1, CEP43, SNAP25, C6orf62, ZNF25, AP5M1, IARS1, UBR2, MFSD8, TENM3, CSRNP3, SPATA6, MACROH2A1, PGM3, NFKBIZ, KIAA1328, TRIT1, AKAP13, MON2, ZC3H12C, PLXNA2, BLTP3B, CRADD, SH3PXD2A, MRTFB, SETDB1, MGAT5, GGA1, PIGN, JAK2, RAPH1, KLF12, GTF2IRD2B, ABI2, PPFIA2, FNDC3B, CEMIP2, ZNF875, FARSB, EPC2, SLCO3A1, GLYR1, ZNF493, VAT1L, ANKRD6, HIVEP2, VPS13D, PRKAA1, RABGAP1, DSCAM, ZDHHC13, RBM5, DCLK2, DNM1L, KCNJ3, ATG13, ATF7IP, KLC1, PLSCR1, CACNA2D3, TMEM117, VPS13A, YY1AP1, MED13L, ZNF678, ST6GALNAC5, RPRD1A, TCF12, VLDLR, ITFG2, SIN3A, CLCN7, TMEM200A, ME3, ASCC1, TPP2, USP9Y, FANK1, NFASC, CLASP1, ADNP2, WDR35, RBFOX2, ST18, RFFL, SYNE1, MTERF4, TOM1L2, COG1, ANKRD10, FAM185A, LRMDA, MAEA, TASOR, GTF2E2, FAM76B, ENPP2, YLPM1, PPP4R3B, SLC38A6, ATP2B4, RLIM, AKAP8, ZBED5, PLCXD3, ABCB7, PBX3, EXOC4, SVOP, VAC14, KIAA1671, SLC7A11, MAP4K3, HPN, NUP214, TMEM135, PARD3, UNC5D, MTR, REDIC1, EDEM3, CDK12, ANKRD12, CAPS2, RAB28, ZNF644, VPS53, FSD1L, PGAP1, GSK3B, TOPORS, MAP3K14, CUL4A, DENND1B, METTL14, CPNE4, AGPS, ZFYVE9, PPCDC, KIAA0319, AP1B1, IRAK1BP1, PSME4, NPLOC4, TSHZ1, LPCAT3, OPA1, OPRD1, GDAP2, NFKB1, EPB41L5, PPM1B, RAD54L2, GRK3, ETNK1, MPDZ, CDK13, SVIL, CHD9, NEDD1, MBNL2, SGSM1, TMEM62, TNIK, EVI5, CENPC, ATG7, UBE2G1, GNAO1, SRSF10, PPP2R5C, KCND3, ACBD6, USP34, USP12, PPP3CA, ANK2, INTS6, CRMP1, ACADSB, LYPLAL1, TANC2, GPR158, DMD, WRN, MED27, ATP9B, RNF4, LEMD2, ZNF718, CABIN1, CMIP, PIGL, SF1, SHLD2, CNTN5, NOL10, TMEM131, GPR137B, TMEM63C, SENP1, PI4KA, PILRB, AGTPBP1, MAGI3, HDAC4, PAM, PYROXD1, MLLT10, SLC9B2, RNF111, EFCAB7, NEDD4L, MARCHF6, RIMKLB, TSPAN5, WHRN, TMTC3, TSC22D2, MAML2, ETAA1, GIGYF1, ZNF292, RGS17, AP3S2, CEP126, ARHGEF28, VPS39, PSEN1, ZFYVE27, SLC35G2, FBXW4, A1CF, ARID3A, TBC1D15, LRCH1, RORA, ZMAT1, ARHGAP21, FBXO4, YAF2, AFF4, RHBDD3, BTBD1, TNRC6A, AGAP3, NEK11, TRIM26, AP4E1, NSMAF, DHX9, GAPVD1, RFX3, KDM4B, NIPAL2, ANK3, C2CD3, PDE3B, KANSL2, USP4, FRYL, TLK2, CEP44, SCLT1, KLHL24, ITSN2, KLHDC1, HGS, STRADA, MCF2L2, KIAA0232, MOK, NCOA2, PARP4, GTPBP10, FOXK2, TP53BP1, CERKL, PCSK7, ZC3H18, CHN1, WAC, USP53, KHDC4, ZDHHC14, LGR4, UTY, MYO16, RGS22, NDFIP2, DIS3L2, PCGF3, SNX25, ZNF420, PSPC1, CHM, SACM1L, ARMC9, DSE, SARM1, EDIL3, NBEA, CDYL, CCAR2, CCDC149, SPATA6L, AP1G1, NNT, MLYCD, NRXN3, UBR4, DGLUCY, BNIP2, LCOR, SENP2, VPS50, PITRM1, KIAA0825, DVL3, ZNF430, PER3, DDX17, TMOD1, CAB39, SNED1, CAMSAP2, DMXL1, ZNF621, MAPK8IP3, SNIP1, CEP85L, DYNC2H1, MRRF, GABRG2, TRAPPC12, CCDC57, NHLRC3, ATP2A2, ABCA5, AKT3, FGD4, SMARCA2, LRIG1, OXR1, CAPN7, MAML3, CSTPP1, MAPK8, DOP1A, NISCH, SLC9A7, PTPN12, AMBRA1, EPS15L1, MAP3K4, PPP4R4, ADGRL2, TMEM184C, DSCAML1, CCAR1, KLHDC4, MLXIPL, RTTN, MINDY3, ZHX2, LPXN, EIPR1, MCC, RIGI, CYB5D2, PLEKHA7, DZIP1, MICAL3, CASK, BCR, WDR37, GALK2, ATP6V1H, NBAS, PAXBP1, FAM120B, SNX24, UBLCP1, ITPR3, PRKACB, GPR135, ERC1, SLC10A7, SUMF1, TBK1, REPS1, DPP6, SEC16A, AACS, SOX6, MDM4, ANKRD36, FUBP3, OTUD7B, TCHP, CHD5, ZFC3H1, FGF12, ATXN2, HERC4, CNOT2, TRAPPC9, PPP1R12A, RYR2, ZFAND3, FAR1, RAB3GAP2, ABCC1, BLMH, PISD, RAD1, ICA1L, ABCA10, FHIP1A, FAM47E, RIMBP2, IPMK, ITFG1, TRA2B, STXBP4, SLC41A2, TENT5A, ABCG1, SOBP, RMP64, SOX5, ATG2B, KRIT1, CHKA, MRPS27, COQ8B, ILKAP, DYNC2I1, DRG1, ATAD1, SLC35F5, PLEKHA6, CDKAL1, STK33, VPS45, KCNT2, NRDE2, TBCEL, EXOC6, ELF2, SLC30A6, SAMD4A, SFMBT1, TYW5, BBOF1, TEX9, SPPL3, POLR1A, VPS37A, ADAR, NIPBL, CNST, EFR3A, RPGR, ADGRB3, LATS1, B4GALT6, EXOC2, ORC2, VPS13C, IKBKB, RBPJ, ARID2, NCOA1, FAM135A, STXBP5L, DROSHA, SEMA3E, SPATA7, NINL, AGBL4, PRKN, TM9SF4, DCP1A, PPP2R2B, MMP16, ADK, STAM, WAPL, BIN3, RBL2, NRF1, HIPK1, SNX19, SEL1L, ESRRG, OTUD7A, USP15, ABCD3, CUL1, ERCC6, VWC2L, ITCH, NMNAT2, LGALS8, DNAI4, LRRC37A3, ITPR2, PPM1A, SMAD4, WDR59, ANKIB1, PTEN, EEFSEC, SPAG16, ZNF143, ATRNL1, RNF180, RPE, TTC21B, ADNP, DIDO1, SGSM2, PPP1R14C, MCM9, CDC16, XPO4, DPYD, EHMT1, ARHGAP17, DOCK7, SPRED2, TENT2, SOS1, TLK1, NUP54, BACH2, TAF2, EDEM1, HSF2, NUP98, CLEC16A, USP24, TTC17, SETD5, RRP12, PGBD5, SCYL2, NPHP3, RIF1, UHRF2, C9orf85, DENND6A, TOX2, CCNC, SLC25A26, DPY19L3, SIAH1, RSPRY1, RANBP9, MED17, SNRPA1, THEM4, CSTF3, SPTB, GATAD2B, EML4, STK40, ZCCHC2, FAM110B, SIK2, AGK
